Paper: PMC12532810
Source: Rummagene, which extracts columns of genes from supplementary tables. Genes are given as human symbols even where the study used another organism, and not in the table's order.

Column: 13340_2025_Article_840.nxml-Table_1-Gene_symbol
Genes (54): ABI3BP, ACR, APOL1, ARHGEF35, ATRX, B3GALT5, BBS10, C1S, CCDC59, CEMIP2, CETN3, CLGN, CP, CYBRD1, DCN, DEPDC1B, DET1, DTWD1, FGFR2, FLG, GLYATL2, GTF3C3, HPGD, HSD17B2, IFI6, IFITM1, IPO11, KATNAL1, LRRFIP1, LRTM1, METTL1, MFAP5, MNS1, MT3, NPY5R, NTRK2, OR10H5, PDHA2, PLSCR4, PTCRA, SCEL, SLPI, SPAG17, SPOCK1, SPX, STAC2, SUCNR1, TAF9B, TM2D2, TMEM176A, TMEM255A, UGT2B10, VNN1, ZNF320
